Gene lists read by software from the paper's tables and supplementary files (Rummagene). Names were converted to human gene symbols, whatever the organism studied; row order is not kept.

Genes (38): MEX3A, ZNF620, MFSD2A, MMP10, PRR5L, SLC16A12, NOS1AP, GNPDA2, ZNF140, DHX57, CYP24A1, CCDC112, USP20, FAABTP, ZDHHC19, PSPH, WDR97, UBALD1, STX2, DRD1, ZNF677, PAQR6, OLFML2B, LIPE, NSUN2, ENPP4, LRGUK, E2F6, BCDIN3D, ZNF567, CREB3L4, SETBP1, ZKSCAN5, ENOX1, PLOD1, PPFIA3, ZNF48, KLHL32
Column: 41392_2023_1511_MOESM2_ESM.xlsx-E6b_Regulatory_unit_top_genes-Unnamed_833
Caption: to various clusters using well-established sets of marker genes (Fig. 3c and Supplementary Data **1**)  Supplementary Data 1

Genes (36): ABCB1, NOLC1, CCDC126, LIN7A, FICD, RSPH10B2, EFNB1, PSPN, GRM7, MEX3D, ACADL, RAB26, KIAA1671, NRL, ENGASE, KCNMB1, SRARP, MED22, METTL13, ACADSB, FKBP10, ZNF212, FAM111A, GNGT1, PRMT3, SEMA3E, XYLT2, COL3A1, PPM1J, LPO, MSANTD4, GOLGA8B, CCL25, PRIM2, ASAH2, ZBED1
Column: 41392_2023_1511_MOESM2_ESM.xlsx-E6b_Regulatory_unit_top_genes-Unnamed_834
Caption: to various clusters using well-established sets of marker genes (Fig. 3c and Supplementary Data **1**)  Supplementary Data 1

Genes (38): FCMR, TNFRSF13B, ERCC3, CD69, SPIB, CCL14, SKIL, OTUD3, CEP135, HERPUD1, GPR18, TOM1L1, TRMT11, GSTM3, TRIM61, ZNF550, CA5B, CHN2, CD79B, RCSD1, CCDC3, CBFA2T3, APBA2, TEX46, IL23R, MAVS, HMGN4, IL27RA, MSANTD2, MS4A1, STAC2, BMP4, RSPH10B, GNG5B, TLR1, C6, ANKRD26, TLR6
Column: 41392_2023_1511_MOESM2_ESM.xlsx-E6b_Regulatory_unit_top_genes-Unnamed_835
Caption: to various clusters using well-established sets of marker genes (Fig. 3c and Supplementary Data **1**)  Supplementary Data 1

Genes (40): DONSON, CLNK, TSPAN32, FARS2, LIN52, NEGR1, OXGR1, IL1RAP, LANCL3, EYA3, FBXO24, VHL, ANGPTL7, SERGEF, FGFBP2, ACADSB, RTKN, CYP4Z1, PLCB1, ZNF805, ABCA10, ACSS3, DPY19L3, ATG4B, VEZF1, MPPED1, PC, NCALD, ZNF248, P2RX7, ANKS1A, FAM171B, ADCY4, AK4, SLC25A27, UGT1A8, COL8A1, RAVER2, KLHL5, ATG7
Column: 41392_2023_1511_MOESM2_ESM.xlsx-E6b_Regulatory_unit_top_genes-Unnamed_836
Caption: to various clusters using well-established sets of marker genes (Fig. 3c and Supplementary Data **1**)  Supplementary Data 1

Genes (40): SCAI, KLRF1, RAP2A, SLFN12L, KLRD1, ADGRV1, SAMD3, BDKRB2, MST1, CHI3L2, ADAP1, FRZB, CYP2A6, SLC49A4, ISLR, ICE2, AP4E1, BCL11B, TTC13, DCAF17, TUBB4A, PCDHGC3, VSIG10L, DRG2, CHST4, SCML4, MRGBP, BTBD8, PIK3R4, SMC2, EIF3C, MIOS, DCAKD, AIRIM, RBM28, C11orf21, PRPH, OXNAD1, SETD3, SOX6
Column: 41392_2023_1511_MOESM2_ESM.xlsx-E6b_Regulatory_unit_top_genes-Unnamed_837
Caption: to various clusters using well-established sets of marker genes (Fig. 3c and Supplementary Data **1**)  Supplementary Data 1

Genes (42): DSCC1, RFLNB, SENP8, CD200, CNPY4, RIMKLA, ITGA9, PNMT, TIAM2, PREX2, KLHL5, TACR1, MMRN2, SP6, RFTN2, NEMP2, EPHA7, TAF4B, DIPK1B, WSCD1, ARL4A, XYLT2, MMP28, RSU1, C19orf44, NFKB2, TEK, RCHY1, ZC3H10, EDNRB, CASP12, TM4SF18, ACKR1, ANXA2R, QPCTL, GCM2, KCNN3, LDLRAD3, PCDH12, CDC25B, FAM234B, COL15A1
Column: 41392_2023_1511_MOESM2_ESM.xlsx-E6b_Regulatory_unit_top_genes-Unnamed_838
Caption: to various clusters using well-established sets of marker genes (Fig. 3c and Supplementary Data **1**)  Supplementary Data 1

Genes (36): SERHL2, MUC2, PCSK4, LRRC8B, DNAJB9, TMEM198, C10orf90, PARP11, NDE1, CASP9, TMEM201, DUS3L, PHLPP1, ZNF506, RPRM, JCHAIN, GALNT17, TARS3, HEPACAM2, CTTNBP2, KIAA1958, POGLUT1, WDR27, P4HA3, WDR44, IL7, GFER, TNNC2, ANLN, PEX2, CMPK1, FAM227B, DUSP18, CCDC102B, SLC25A32, NCLN
Column: 41392_2023_1511_MOESM2_ESM.xlsx-E6b_Regulatory_unit_top_genes-Unnamed_839
Caption: to various clusters using well-established sets of marker genes (Fig. 3c and Supplementary Data **1**)  Supplementary Data 1

Genes (40): ZNF831, RGN, KDR, ZNF227, PWP2, HLA-DOA, SERGEF, SERPINB9, SFTPB, QSOX2, VTCN1, WDR75, GGT5, TMEM45A, EVA1C, FASLG, LY6K, CYB5A, THAP8, TOMM5, CD300A, SPINDOC, SDC2, ERP27, STMN3, ACCS, CDK18, PRRX2, AADAC, PLEKHG4B, SH3BGR, PRICKLE3, CSF1, CRTAM, CLIC2, BMP6, C3, TDRD7, NOD1, ANKRD10
Column: 41392_2023_1511_MOESM2_ESM.xlsx-E6b_Regulatory_unit_top_genes-Unnamed_840
Caption: to various clusters using well-established sets of marker genes (Fig. 3c and Supplementary Data **1**)  Supplementary Data 1

Genes (42): SVEP1, CEP250, MRAP2, CKMT1A, CCN2, MAPK14, POSTN, OSGEPL1, BCL2, E2F2, ZZZ3, NMNAT1, FAM216A, CIDEB, VANGL1, UCP2, MSH2, RARRES1, DDX59, NCAPG2, UNG, SLC33A1, HROB, SYT13, MON1A, INCENP, CEP55, ETV5, KNL1, TMEM52B, ARHGEF40, STC1, HPDL, TAF4, RRM1, SLC30A9, CKMT1B, PANK4, CRYAB, GSN, RMI2, MS4A8
Column: 41392_2023_1511_MOESM2_ESM.xlsx-E6b_Regulatory_unit_top_genes-Unnamed_841
Caption: to various clusters using well-established sets of marker genes (Fig. 3c and Supplementary Data **1**)  Supplementary Data 1

Genes (41): INTS6, EEF2K, CARD9, INTS7, TP73, NAT1, ZBED4, FSIP1, SDR42E2, SYT15, ZNF257, CALB2, TTPAL, FHDC1, NEK10, PLAA, HERC1, MBTPS1, PLCE1, SPRR1A, ZNF554, ALDH5A1, KBTBD6, ZNF287, AGBL3, RIN3, CITED4, CD96, STXBP2, QSOX2, JUP, SCARF2, FAM78A, ZNF683, KANSL2, TIPE2, USP32, TYR, HOXB6, ZDHHC14, ZNF529
Column: 41392_2023_1511_MOESM2_ESM.xlsx-E6b_Regulatory_unit_top_genes-Unnamed_842
Caption: to various clusters using well-established sets of marker genes (Fig. 3c and Supplementary Data **1**)  Supplementary Data 1

Genes (39): DRC2, CDH7, CD163L1, UNC45A, SPINK5, HOXB3, NPM2, ENO2, DDX55, EFR3B, HLA-G, DSCC1, NPPC, DNAL4, LRRC1, LAMC2, POU2F2, TACSTD2, PAQR7, FOXD1, SHISA4, HBEGF, RMDN2, PHYHIP, COL6A6, RTKN, LY6G6C, PLA2G6, USP31, COL17A1, LYSMD1, ZNF570, SNRPA, RNF212, ZNF784, PINLYP, AJUBA, S100A9, MARVELD1
Column: 41392_2023_1511_MOESM2_ESM.xlsx-E6b_Regulatory_unit_top_genes-Unnamed_843
Caption: to various clusters using well-established sets of marker genes (Fig. 3c and Supplementary Data **1**)  Supplementary Data 1

Genes (37): SPTLC1, RNF224, VAV1, CDK5RAP2, CHAMP1, C2, WDR4, SEMA3A, ZMYND15, SLC25A30, HDGFL3, HNF4G, TMEM200B, HLA-F, RABGEF1, XRRA1, SRPX2, CALML3, CERK, CDPF1, SLC25A20, ZNF525, SPIN2B, MUTYH, GABPB1, ZNF83, ACSL6, KIF15, GPR75-ASB3, SLC26A6, HACD2, B3GALNT1, LRRC17, WLS, FAAH2, TMEM61, PUS1
Column: 41392_2023_1511_MOESM2_ESM.xlsx-E6b_Regulatory_unit_top_genes-Unnamed_844
Caption: to various clusters using well-established sets of marker genes (Fig. 3c and Supplementary Data **1**)  Supplementary Data 1

Genes (37): S100A5, ETFBKMT, OAF, EPAS1, CEP68, PTN, EGFR, ZNF112, AFG1L, FGFR3, ACOT11, FBXL3, DIAPH2, MEGF8, SLC6A6, FAR2, PCP4L1, CSRP2, TMEM132A, FAM107A, CUTC, CA12, PLXNA2, PALLD, EPHX2, FAT2, SOBP, FBXO27, MRTFB, GSDME, RNFT2, USP31, ARL4D, OVGP1, PRR3, ZNF319, HLF
Column: 41392_2023_1511_MOESM2_ESM.xlsx-E6b_Regulatory_unit_top_genes-Unnamed_845
Caption: to various clusters using well-established sets of marker genes (Fig. 3c and Supplementary Data **1**)  Supplementary Data 1

Genes (47): SLC39A7, PON3, MISO1, TUBA4A, ALDH7A1, ANP32A, SYTL1, LAPTM4A, PMPCB, UBC, SURF6, NRBF2, NDUFA10, RARS2, EIF2A, SOX7, ALDH9A1, ANKRD49, CCNB2, ZNF10, SLC1A5, RNH1, KRT14, SLC3A2, APCDD1, NRAP, HERPUD1, ACSM3, CAPNS2, WNT2B, MIB2, KLRG1, AIFM1, L3MBTL1, ATP5F1A, PARP11, SLC12A4, ZNF891, HSPA5, FAF1, BICRA, PIGB, PPARGC1A, SKAP1, RTN2, LGALS3BP, SDK2
Column: 41392_2023_1511_MOESM2_ESM.xlsx-E6b_Regulatory_unit_top_genes-Unnamed_846
Caption: to various clusters using well-established sets of marker genes (Fig. 3c and Supplementary Data **1**)  Supplementary Data 1

Genes (40): UMODL1, ARSL, LPO, NEU4, MAPK8, SEC14L3, CDKN1A, NEDD1, TMC1, ZNF287, PEX14, ZNF563, CACNA2D3, ZNF628, DMBT1, ADAMTS1, RP1, GNA14, IGHMBP2, RNF103, PPP1R21, ATG2A, NEK9, AMPD3, NEGR1, NSUN6, IQANK1, ZNF668, PLTP, SLC29A1, OTOS, CSMD1, SLC15A4, SEC14L4, KCTD11, ASIC1, DGKH, SPHK1, MACF1, H3-5
Column: 41392_2023_1511_MOESM2_ESM.xlsx-E6b_Regulatory_unit_top_genes-Unnamed_847
Caption: to various clusters using well-established sets of marker genes (Fig. 3c and Supplementary Data **1**)  Supplementary Data 1

Genes (46): CLIP1, CUL4B, PARP14, RFX1, STYK1, DOP1A, PHF21A, XRN1, CDH12, NEK7, TRIM2, NCOA6, NUP50, VPS13C, MIB1, UBE2H, SEMA3A, LCOR, ZNF619, PIK3C3, OCLN, ZNF507, MUC16, FOXA1, ETV6, IKZF2, ENPP4, KPNA6, KIF1B, NPTN, MPV17L, PTBP2, ABCA13, OTUD7B, UBR3, RNF19A, PGM2L1, TLE4, ZNF543, LARP4, PPP4R1, GOLM2, TRIP12, ADNP, PSME4, ARAP2
Column: 41392_2023_1511_MOESM2_ESM.xlsx-E6b_Regulatory_unit_top_genes-Unnamed_848
Caption: to various clusters using well-established sets of marker genes (Fig. 3c and Supplementary Data **1**)  Supplementary Data 1

Genes (34): KRT23, FMN2, NUP155, IP6K3, PAPOLG, PTN, PEX5, GOT2, ZBP1, EVC2, CHSY1, CSTF2, CBX4, ELL, CEACAM6, ABLIM3, SDR42E2, AMN1, ZNF212, APBB3, KTI12, FAM13A, VPS52, HYKK, RGS3, TP53BP2, ZCCHC18, PHETA1, RGL1, CNNM3, LYSMD1, CWF19L1, SPIN2B, SGSH
Column: 41392_2023_1511_MOESM2_ESM.xlsx-E6b_Regulatory_unit_top_genes-Unnamed_849
Caption: to various clusters using well-established sets of marker genes (Fig. 3c and Supplementary Data **1**)  Supplementary Data 1

Genes (41): SNAP47, CYP2W1, SEC14L2, H4C3, MED18, FN3K, PPIL3, C1orf56, H2BC26, KCNA1, NUP35, ZNF782, RIF1, EEF2, ITGA7, USP28, LYG2, TAF7L, ELF5, ZNF124, FERMT2, GHR, SMG9, SPRED1, GTF2F1, NONO, ZNF506, OBSCN, KCNJ3, ASH2L, TMEM138, SLC25A13, EEF1A1, LIAS, RNF17, PAQR7, SNRNP48, URB1, KCTD13, CCDC110, HNRNPA1
Column: 41392_2023_1511_MOESM2_ESM.xlsx-E6b_Regulatory_unit_top_genes-Unnamed_850
Caption: to various clusters using well-established sets of marker genes (Fig. 3c and Supplementary Data **1**)  Supplementary Data 1

Genes (33): CDKAL1, AKAP5, BANK1, TFE3, ERLIN2, OGG1, CXCR4, ACCS, ALDH8A1, MELTF, MSS51, SERINC4, PRDM5, MYEOV, SHISA2, ANKRD13B, TCIRG1, KRT40, NPAP1, CHERP, ZNF563, RALA, GSDMC, CCDC136, SEC14L5, TRMT44, KLHL31, GRM7, VHL, ENTPD5, HFE, FMO2, SHPK
Column: 41392_2023_1511_MOESM2_ESM.xlsx-E6b_Regulatory_unit_top_genes-Unnamed_851
Caption: to various clusters using well-established sets of marker genes (Fig. 3c and Supplementary Data **1**)  Supplementary Data 1

Genes (38): TSPAN32, METTL8, C19orf38, RBM4B, KBTBD6, TAPT1, BTC, STMN3, NFE2, CSF3R, MAGEB10, MAP4K2, S100A12, PLOD1, ELSPBP1, PRSS57, ZNF808, WDR89, TPSAB1, PRKCQ, GATA2, PVALB, AVP, GCSAML, CPXM1, CDK6, PNMT, SRRD, CRYGD, RECK, NPIPB5, CDKL3, SPINK2, IMPA2, CAMKK1, SLC18A2, LYL1, MYCN
Column: 41392_2023_1511_MOESM2_ESM.xlsx-E6b_Regulatory_unit_top_genes-Unnamed_852
Caption: to various clusters using well-established sets of marker genes (Fig. 3c and Supplementary Data **1**)  Supplementary Data 1

Genes (39): CFAP47, GALNT17, VXN, MYG1, RNF212, GOPC, NGRN, NEK4, CX3CR1, SLC38A12, PPP1R1A, EDC3, SERHL2, GPR155, OTULINL, TAS2R43, DEF8, BDH2, ADGRV1, PENK, SMO, ARHGEF26, GLYATL2, PLPP6, DUS2, WDR43, PITRM1, TMPRSS3, PI3, IL6, ALDH1L1, E2F6, AATF, BIN1, ATPAF1, RNF208, POLR1G, TTC8, RCL1
Column: 41392_2023_1511_MOESM2_ESM.xlsx-E6b_Regulatory_unit_top_genes-Unnamed_853
Caption: to various clusters using well-established sets of marker genes (Fig. 3c and Supplementary Data **1**)  Supplementary Data 1

Genes (32): SIX1, ZNF737, SMO, SLC41A1, P2RX6, ZNF649, PRKCE, KHDC1L, MCUR1, DGLUCY, ZNF461, ZSCAN9, DUS3L, SLC2A12, ZNF546, ZNF19, RARA, CATSPER1, ASPSCR1, MAP3K10, JAK2, NOX4, AP1M1, PHYHIP, CCDC148, CYP2A6, ZFYVE27, SFXN5, POC5, BBS9, ABCC10, SIX4
Column: 41392_2023_1511_MOESM2_ESM.xlsx-E6b_Regulatory_unit_top_genes-Unnamed_854
Caption: to various clusters using well-established sets of marker genes (Fig. 3c and Supplementary Data **1**)  Supplementary Data 1

Genes (32): SIN3B, AMOTL2, P3H1, CHI3L2, KLHL26, NLRX1, ITPKA, TF, WDR75, CYTH3, INTS13, HNRNPUL2, FRS2, TTC28, TBXA2R, C2orf69, C2CD4D, DPH7, BARD1, P2RX7, TIFA, SHH, OXT, FGF20, MED9, CRHBP, FGD1, ESRRG, TMEM119, BMP3, DCLK1, KIAA0753
Column: 41392_2023_1511_MOESM2_ESM.xlsx-E6b_Regulatory_unit_top_genes-Unnamed_855
Caption: to various clusters using well-established sets of marker genes (Fig. 3c and Supplementary Data **1**)  Supplementary Data 1

Genes (35): SLC2A3, DHX35, HBEGF, SFTPB, CDC42EP5, FRAT1, GRAP, RGS14, ZNF467, DNAJC10, MLLT3, MUC2, CEP112, MMRN1, PDZK1IP1, TMEM129, APOBEC3F, PPP1R3B, HES4, SPDEF, CSGALNACT1, TPO, FOXA3, SACK1D, MCF2L, IDO1, CDK18, MMP15, GMPPA, CTTNBP2, SPTBN4, NHERF2, MTERF3, LPAR1, MUC5AC
Column: 41392_2023_1511_MOESM2_ESM.xlsx-E6b_Regulatory_unit_top_genes-Unnamed_856
Caption: to various clusters using well-established sets of marker genes (Fig. 3c and Supplementary Data **1**)  Supplementary Data 1

Genes (39): CA13, AADAT, CAP2, SEMA4G, PPARGC1A, DHDDS, GIMAP1, SMARCAL1, EYA1, TMCO6, MS4A2, LCORL, ZC3H8, KAT2B, TGFBR3, KRABD3, FBXO17, TAL1, PIGA, FBXL7, OLAH, NPPC, PAFAH2, SAP30, MEX3D, FGD3, DHFR2, ZNF429, RBAK-RBAKDN, SLC7A4, NDE1, SLC4A8, HRK, PHC1, PPARGC1B, MRI1, CCDC126, IQCN, ICE1
Column: 41392_2023_1511_MOESM2_ESM.xlsx-E6b_Regulatory_unit_top_genes-Unnamed_857
Caption: to various clusters using well-established sets of marker genes (Fig. 3c and Supplementary Data **1**)  Supplementary Data 1

Genes (39): PVALB, GFOD1, FEM1C, JMJD8, STAU2, TDRD12, PNLDC1, BRD9, SLCO3A1, SLBP, BATF, FST, ARHGAP42, ACBD5, PXYLP1, SRGAP2, SYT17, CDPF1, FER, TCFL5, AXIN1, SMYD4, HDAC9, ZFYVE28, ZSCAN9, PANX2, CIZ1, PHF13, AMIGO2, DMBT1, PTCD2, TUBGCP6, ACSS1, CHTF18, ZBTB34, FRAT2, POLR2D, SLC24A3, SMAD2
Column: 41392_2023_1511_MOESM2_ESM.xlsx-E6b_Regulatory_unit_top_genes-Unnamed_858
Caption: to various clusters using well-established sets of marker genes (Fig. 3c and Supplementary Data **1**)  Supplementary Data 1

Genes (45): RASSF6, ADGRF5, CGREF1, SLC35D1, ARL4D, STAC2, WDR53, TRABD2B, OSBPL5, PTH2R, NPIPB5, MCM2, TM4SF1, FST, TRAF2, COPZ2, SWSAP1, HHIP, HMGCS2, IL1R2, GOLM1, SMARCA1, ARGFX, ACTG2, RASD1, PNPLA8, COPS2, MUC5B, AASS, BPIFB2, CBR1, DDX39B, LRRC2, CEP85L, NKX3-1, ZSCAN16, FAM220A, COL3A1, TMEM131L, UTY, AKR1C3, PPP1R14D, ITGA2, SV2C, OSGIN1
Column: 41392_2023_1511_MOESM2_ESM.xlsx-E6b_Regulatory_unit_top_genes-Unnamed_859
Caption: to various clusters using well-established sets of marker genes (Fig. 3c and Supplementary Data **1**)  Supplementary Data 1

Genes (46): PHACTR1, UPK1B, CCL18, ATP6V0D2, VDAC2, RAPSN, C4orf33, WBP2NL, VAT1, A1BG, FST, ETV5, SCG2, CD274, CLU, NDST2, CCL3L1, TMEM147, ATP6V0E1, CTSB, GPKOW, IFNLR1, ZNF530, SVEP1, TMCO5A, GRB7, MAVS, PDE1A, TREX1, ENPP2, CAPNS2, ZCCHC2, TBCK, SIGLEC10, MRAS, CRYBG2, TUBA1B, SH2D2A, C2CD4D, SCARA3, CAMP, BMF, AKR1B10, HTATIP2, MSL2, RNF182
Column: 41392_2023_1511_MOESM2_ESM.xlsx-E6b_Regulatory_unit_top_genes-Unnamed_860
Caption: to various clusters using well-established sets of marker genes (Fig. 3c and Supplementary Data **1**)  Supplementary Data 1

Genes (35): ORC5, NTS, SPTBN4, SNX25, PIMREG, IPCEF1, ZBTB39, ZNF852, CNTNAP3B, MIF4GD, SLC4A1AP, PTER, SPATA2, C9orf40, SIRT3, TBC1D30, GOLGA8Q, CDKL1, EPAS1, E2F5, SLC24A4, MAP1S, CNOT3, RORB, TLN2, ADGRA2, FBXO16, SYNC, SNX22, PPP2R2B, SPOCK2, BUB1, COL8A1, NAXD, ATXN1L
Column: 41392_2023_1511_MOESM2_ESM.xlsx-E6b_Regulatory_unit_top_genes-Unnamed_861
Caption: to various clusters using well-established sets of marker genes (Fig. 3c and Supplementary Data **1**)  Supplementary Data 1

Genes (50): PLCD1, PPP1CA, EBP, KBTBD3, PKM, CRABP2, NDUFS4, BTF3, SLC25A5, NSG1, NCALD, ATRAID, CKMT1B, NDUFA9, PQBP1, PMF1, AIMP2, NDUFB11, DAPL1, NT5C, RBP1, PSMB1, BLVRB, GJB5, TROAP, CYC1, UQCRC1, HSD17B10, TUBA4A, EXOSC7, EIF3K, IDH3B, GAPDH, CD9, POLR2G, ATP5PO, TPI1, PRDX2, EIF6, INKA1, HSPB1, DCXR, SMOC1, MYL12B, FAM162A, TSPO, UROD, PAFAH1B3, TECR, F12
Column: 41392_2023_1511_MOESM2_ESM.xlsx-E6b_Regulatory_unit_top_genes-Unnamed_862
Caption: to various clusters using well-established sets of marker genes (Fig. 3c and Supplementary Data **1**)  Supplementary Data 1

Genes (38): MMP3, DCDC2, RPH3AL, OGFOD3, RTL5, MFSD2B, SAA1, ANXA4, SON, AP3B2, MTAP, HMGN5, FTSJ3, SAA2, AADAC, GPATCH11, SHROOM4, JUN, SLC16A12, TSPYL4, DND1, HEXIM2, LCOR, ATP12A, DST, GDAP1, ATP5MGL, NOL8, NOMO1, HNRNPA1L2, PABPC3, FBXL2, SLITRK4, CDC5L, PAPPA, MIEF2, TBCE, RNF20
Column: 41392_2023_1511_MOESM2_ESM.xlsx-E6b_Regulatory_unit_top_genes-Unnamed_863
Caption: to various clusters using well-established sets of marker genes (Fig. 3c and Supplementary Data **1**)  Supplementary Data 1

Genes (43): OPA1, MDM4, ARHGEF2, LONP2, MOGS, TLK1, SOS2, CCNL2, TMC7, IREB2, NECTIN3, WNT5B, KMT2C, SUMF2, KDM4C, CTNNB1, ADAMTS17, NXPE3, PALM2AKAP2, ZNF587B, LHCGR, LDB1, RALGAPA2, ZNF213, SETD5, RNF125, TRA2A, CTDP1, ZSWIM4, RBM6, RICTOR, ZCCHC8, DIDO1, KLHL36, HMBOX1, SLC39A11, CIITA, SOD3, KIAA0319L, R3HDM2, TNRC6B, PDP2, MST1
Column: 41392_2023_1511_MOESM2_ESM.xlsx-E6b_Regulatory_unit_top_genes-Unnamed_864
Caption: to various clusters using well-established sets of marker genes (Fig. 3c and Supplementary Data **1**)  Supplementary Data 1

Genes (35): TMTC1, LONRF2, PLCXD3, ART3, ZNF254, BAX, DHX58, GPBP1L1, NCKAP5, LRSAM1, ZNF746, MLYCD, ZBED6, SEC16B, ZNF407, MT1M, KDM4B, TENT2, WDR75, ZHX2, TGS1, AMBRA1, CDKL4, AFMID, PCDH19, KCNQ4, ITGA10, GXYLT1, CLK4, ACTMAP, MBD5, ROCK2, METTL1, FAM229A, FAM120C
Column: 41392_2023_1511_MOESM2_ESM.xlsx-E6b_Regulatory_unit_top_genes-Unnamed_865
Caption: to various clusters using well-established sets of marker genes (Fig. 3c and Supplementary Data **1**)  Supplementary Data 1

Genes (34): LAMC3, HLA-DOA, PTPRZ1, MCM3AP, PDGFC, MVD, AHR, TMEM177, SLC35A2, BACE1, SLC38A7, B3GALT2, PRAM1, IDUA, HMGB3, BIRC7, SEC24B, GDA, KCTD17, IRAK2, CDKN1A, DMAC2, MMP19, ALG11, PDE1C, PDCD2L, TMEM132C, ANXA4, TRIM45, NFKBIL1, CYTH4, NGFR, TMEM89, CCDC138
Column: 41392_2023_1511_MOESM2_ESM.xlsx-E6b_Regulatory_unit_top_genes-Unnamed_866
Caption: to various clusters using well-established sets of marker genes (Fig. 3c and Supplementary Data **1**)  Supplementary Data 1

Genes (41): KIF14, NSMAF, MED9, MCM7, ACVR1, GSDME, MDFI, FSCN1, PLTP, RGS20, YARS1, PCLO, CHRAC1, MICA, RAB42, SPDYE2, FGD3, CWC22, H3C8, HRH1, KRT6B, ANKRD22, SERPINB2, CDKN1A, GJB6, ZBTB39, CRABP2, BTBD1, TTYH1, GJB2, TGM1, SDC2, KRT14, CYB5R2, CLUH, PODNL1, PC, GPR68, BRMS1, NIPAL4, LTB4R
Column: 41392_2023_1511_MOESM2_ESM.xlsx-E6b_Regulatory_unit_top_genes-Unnamed_867
Caption: to various clusters using well-established sets of marker genes (Fig. 3c and Supplementary Data **1**)  Supplementary Data 1

Genes (35): KIAA0825, TTC9B, C9orf72, SLX4, TDRD1, DCDC2, MAML2, ARHGAP6, SPRED1, BEST4, ZNF697, ZKSCAN2, ZNF77, PPARGC1A, SMARCD3, BUD13, LTK, XPO5, FIGN, HOMER1, DEPDC5, MT1G, KLHL41, POSTN, COL1A1, EIF1AD, JHY, CDON, CFAP47, TRPV3, TSPYL5, SPARC, PER2, SH3GL3, CCL3L1
Column: 41392_2023_1511_MOESM2_ESM.xlsx-E6b_Regulatory_unit_top_genes-Unnamed_868
Caption: to various clusters using well-established sets of marker genes (Fig. 3c and Supplementary Data **1**)  Supplementary Data 1

Genes (37): TMCO4, WDR7, BIRC3, NECAP1, ZAP70, EFNB2, GABPA, MIA, SPTY2D1, MAGI1, SLCO3A1, SP140, CCNT1, SLC5A6, E2F4, NARS2, SLC30A1, PEX3, GTSF1, NEDD9, SUFU, TMEM161A, SOX4, LDB1, ZSWIM6, OAZ3, RNF4, GNG10, CACNA1H, NTMT1, TCEAL7, ELMO3, LILRA2, ZBTB45, SLC25A40, TASOR2, NMT2
Column: 41392_2023_1511_MOESM2_ESM.xlsx-E6b_Regulatory_unit_top_genes-Unnamed_869
Caption: to various clusters using well-established sets of marker genes (Fig. 3c and Supplementary Data **1**)  Supplementary Data 1

Genes (45): CD248, FZD1, CDH11, CD5, CERCAM, COL8A1, MOXD1, SLC43A1, BGN, IL2, ARHGEF25, LTBP2, CYBRD1, SERP2, GFRA1, NCBP3, DPT, PLXDC1, ADAMTS14, ABCA9, COL6A2, HOXA5, SGIP1, FHL3, MGP, RGN, SP5, PODN, COL6A1, COL1A2, OLFML3, RASD1, TWSG1, FMOD, EMILIN1, RNF17, COL3A1, DIRAS3, C1QTNF7, OCA2, GFRA2, MXRA5, CYB561D2, OLFML2B, LAMA2
Column: 41392_2023_1511_MOESM2_ESM.xlsx-E6b_Regulatory_unit_top_genes-Unnamed_870
Caption: to various clusters using well-established sets of marker genes (Fig. 3c and Supplementary Data **1**)  Supplementary Data 1

Genes (49): STAU1, U2AF2, POGZ, MGLL, RCBTB1, NUCKS1, SETD5, PDE4A, THRA, NSD3, MPHOSPH8, HOOK2, ZBTB20, SMARCA2, RFC1, BSDC1, KDM4A, PLCB4, RSBN1, TSHZ2, EPAS1, ZNF24, SOBP, PNISR, CNOT4, NFIX, SF1, VGLL4, TRMT2B, SCMH1, NFIC, RAB40C, GON4L, NFIA, TNS1, ZNF512B, ALDH3A2, ZFHX3, NSUN6, EXOG, PLEKHA5, PHF1, BPNT1, TMCO6, MYLIP, ZNF358, KMT2E, BAZ1B, PBX1
Column: 41392_2023_1511_MOESM2_ESM.xlsx-E6b_Regulatory_unit_top_genes-Unnamed_871
Caption: to various clusters using well-established sets of marker genes (Fig. 3c and Supplementary Data **1**)  Supplementary Data 1

Genes (45): KDM6A, ABCC1, PSCA, NMUR1, RDH10, BCL9, CDCP1, BDKRB2, CCDC136, CENPL, GAN, SPOPL, GPR153, ST6GALNAC3, ST8SIA4, CYTH1, SLC36A4, CCDC80, AADAC, CLDN23, RHCE, TMEM160, CCK, TMEM238L, WNT7B, TNNT1, TAC3, PSD3, ZC3H7A, LPIN2, RAPGEF2, CDC42BPA, BOP1, CCDC190, ABHD2, RNF115, CDC7, MX2, SPOCK2, MMP3, GNLY, PM20D2, IBTK, RHOU, B3GNT7
Column: 41392_2023_1511_MOESM2_ESM.xlsx-E6b_Regulatory_unit_top_genes-Unnamed_872
Caption: to various clusters using well-established sets of marker genes (Fig. 3c and Supplementary Data **1**)  Supplementary Data 1

Genes (40): GLS, TM9SF1, UBE2R2, DSEL, SLCO4A1, ETV7, STRADB, GATA1, LRRC75B, CDH17, APOBEC3A, MX2, CLEC4F, ZNF114, RSAD2, TINAGL1, EXOC8, SLC12A4, AXL, H3-5, MYEOV, B3GNT8, OAS1, ZZZ3, C1orf167, TIMM50, OAS3, UBE2D1, HORMAD1, CTH, JUND, KLRG1, SLC45A4, PLEKHF1, ALKBH1, FZD7, ISG15, SLX1A, C3orf52, PISD
Column: 41392_2023_1511_MOESM2_ESM.xlsx-E6b_Regulatory_unit_top_genes-Unnamed_873
Caption: to various clusters using well-established sets of marker genes (Fig. 3c and Supplementary Data **1**)  Supplementary Data 1

Genes (45): RYR3, ANGPT1, FYN, ZEB1, RECK, MYH11, MEF2C, LHFPL6, NR5A2, MMRN1, CYYR1, CD93, ANKRD29, CALCRL, FOXF1, TCF4, CHN1, ERG, TNFAIP1, CALD1, CCDC85A, COL1A1, SPARCL1, PLEKHA8, PPFIBP1, CHI3L2, CCSER1, MAP4, PTGIS, C1QTNF7, CLDN5, CEP112, AFAP1L2, ABCB1, MCAM, TPM1, PAMR1, PCDH17, LDB2, CAPN11, CCDC50, CAVIN1, EFCAB13, TMEM100, HSPB2
Column: 41392_2023_1511_MOESM2_ESM.xlsx-E6b_Regulatory_unit_top_genes-Unnamed_874
Caption: to various clusters using well-established sets of marker genes (Fig. 3c and Supplementary Data **1**)  Supplementary Data 1

Genes (44): SYNE1, TTC16, CFAP157, PNLDC1, KCNE1, TTLL10, DYNLRB2, KLHL32, TMEM231, TTLL7, CCDC17, CFAP107, ZNF273, CFAP276, CFAP100, DNAAF1, VWA3A, TDRP, MAPK15, WDR49, AGBL2, MORN1, FOXJ1, CFAP57, CFAP43, ST3GAL6, CDHR3, TTLL9, STK36, DLEC1, CEP126, CDHR4, RBM20, NSUN7, PRR29, DNAH5, LRRC71, AKNA, GPR162, WDR38, CFAP263, CFAP91, ZNF92, DNAI2
Column: 41392_2023_1511_MOESM2_ESM.xlsx-E6b_Regulatory_unit_top_genes-Unnamed_875
Caption: to various clusters using well-established sets of marker genes (Fig. 3c and Supplementary Data **1**)  Supplementary Data 1

Genes (42): TTF2, GCC1, ADCYAP1, C1orf50, PTPN2, ZNF248, ZBTB24, MAP2K7, PIK3CB, POLE2, QSER1, UPB1, PPAN, DCPS, RPH3AL, NAA35, ZNF608, TOR1AIP2, PCNX2, PRP4K, IPO7, PJA2, SLC25A43, SLC39A10, AVEN, FUT8, AKAP7, HINFP, CATSPERB, SHBG, CASP5, DDX55, BRD9, GRSF1, TMPRSS2, AGO3, LTO1, NCKIPSD, RAD18, R3HCC1L, ZNF213, CUX1
Column: 41392_2023_1511_MOESM2_ESM.xlsx-E6b_Regulatory_unit_top_genes-Unnamed_876
Caption: to various clusters using well-established sets of marker genes (Fig. 3c and Supplementary Data **1**)  Supplementary Data 1

Genes (43): CTNNB1, PLEKHO1, IGFBP6, FBXO6, GAL3ST4, CD109, CCR7, WNT10B, ABCA9, MMP19, AKAP12, G0S2, RAMP1, LUM, AEBP1, MEI1, PFKFB3, THBS1, SMOX, CYGB, MFAP5, CSF2RA, MN1, RUNX3, ARL4C, RUBCN, MMP9, SCML4, DIRAS1, IL3RA, ADAMTS2, MYO1G, SDS, MFSD12, SGCE, PMP22, FLRT2, ECM2, MUC7, ELMO2, ABL2, NCS1, TRAF5
Column: 41392_2023_1511_MOESM2_ESM.xlsx-E6b_Regulatory_unit_top_genes-Unnamed_877
Caption: to various clusters using well-established sets of marker genes (Fig. 3c and Supplementary Data **1**)  Supplementary Data 1

Genes (41): TIGD6, CHD3, NDN, WDR76, NSG1, SF3A2, TESMIN, SIGMAR1, TRIM47, NEMP2, SLC6A15, GINS2, FSTL4, LRRC20, CDK2, LAMA3, PCP4L1, CLSTN2, TADA3, SAC3D1, DXO, ZBTB45, AKR7A3, PARP2, BRF1, DDX19B, SLC9A9, VPS41, SIMC1, UVSSA, ASF1B, KSR2, PCCB, RPA2, PDSS1, PCBD1, ZSCAN9, OGFOD1, ZNF786, LRP4, CHRNA5
Column: 41392_2023_1511_MOESM2_ESM.xlsx-E6b_Regulatory_unit_top_genes-Unnamed_878
Caption: to various clusters using well-established sets of marker genes (Fig. 3c and Supplementary Data **1**)  Supplementary Data 1

Genes (35): ALG9, C19orf81, LRRC75B, GLIPR1L1, TINAGL1, VWCE, C19orf18, TRPV6, IL34, CCBE1, MCM9, OBSL1, CPXM1, ARL14EP, HDAC6, SS18L1, SERGEF, SCN3B, SNCAIP, CLU, GNG3, PTGIS, PIDD1, NNAT, EPM2A, OR13A1, SH3TC2, ALG12, SLC13A4, NFKBID, TNNI3, SAYSD1, PODXL2, PDLIM1, HEPH
Column: 41392_2023_1511_MOESM2_ESM.xlsx-E6b_Regulatory_unit_top_genes-Unnamed_879
Caption: to various clusters using well-established sets of marker genes (Fig. 3c and Supplementary Data **1**)  Supplementary Data 1

Genes (41): SCARF1, POU3F1, KDM6A, SSUH2, PEG10, ANKRD42, SHROOM2, CTLA4, ADM2, ZNF627, BIRC7, CFAP47, LAIR2, CDH6, ZNF713, ZNF566, ZNF800, DNM1, ZNF525, MDGA1, NHLRC2, ADRB2, LEFTY2, KCNN3, ZNF786, TEX26, CD226, FCGBP, ANAPC4, SRRT, ERCC8, PRMT3, ZNF587B, CD248, PKMYT1, AMMECR1, CCDC8, GLT1D1, SEC14L4, GTF2H2, REM2
Column: 41392_2023_1511_MOESM2_ESM.xlsx-E6b_Regulatory_unit_top_genes-Unnamed_880
Caption: to various clusters using well-established sets of marker genes (Fig. 3c and Supplementary Data **1**)  Supplementary Data 1

Genes (43): TLL1, TTC33, ISLR, MMP10, CDH13, TCF7L1, ZNF33B, DBT, GATC, POLI, CASP8, FBXL16, CRYBG2, KISS1, CEACAM4, ZNF737, DST, LRRC32, RASSF6, ZFP37, MPPED1, ZNF133, SOX6, PSMC3IP, SLCO4A1, NDE1, CCNE2, UPF2, NKAIN2, VHL, CNPPD1, SNAP25, LDOC1, KRT6B, TARS3, NAB2, GYPE, ZNF135, B3GLCT, MXRA5, CCND2, DIABLO, ETV1
Column: 41392_2023_1511_MOESM2_ESM.xlsx-E6b_Regulatory_unit_top_genes-Unnamed_881
Caption: to various clusters using well-established sets of marker genes (Fig. 3c and Supplementary Data **1**)  Supplementary Data 1

Genes (42): SNX16, ZFPM1, GKAP1, FRMD4A, SLC35D4, EXT1, TBL1X, ZNF134, ZNF614, EEF2KMT, LMO3, MAPK11, SCUBE2, PPP6R1, CXCL1, TSPAN12, ATOH8, FCGBP, ROBO2, ENTREP3, FYB2, PXMP4, TMEM273, NR5A2, HMGB3, N4BP2, TMEM45A, ADGRF5, EXTL3, EFNB2, MAMDC2, SDK1, SERPINB7, KCTD14, THOC5, CCDC9B, LRCH1, PDGFRA, C3, LFNG, PLA2R1, TCF21
Column: 41392_2023_1511_MOESM2_ESM.xlsx-E6b_Regulatory_unit_top_genes-Unnamed_882
Caption: to various clusters using well-established sets of marker genes (Fig. 3c and Supplementary Data **1**)  Supplementary Data 1

Genes (36): PHACTR3, C1orf56, IFIT2, IGFLR1, C4BPB, TIGIT, TTC23, WDR76, DBNDD1, KDM4A, SBNO2, ATP1B1, CLCNKB, CARMIL1, FSCN1, CTNNB1, SV2B, TRMT10B, ZP3, PCNA, MOB3A, CCDC163, CIMIP7, B4GALT1, SLC25A53, GCSAML, LIPE, KLF8, CBR3, MUC7, MTA2, SERPINI1, CDC42SE1, SYT8, INKA2, R3HDM2
Column: 41392_2023_1511_MOESM2_ESM.xlsx-E6b_Regulatory_unit_top_genes-Unnamed_883
Caption: to various clusters using well-established sets of marker genes (Fig. 3c and Supplementary Data **1**)  Supplementary Data 1

Genes (34): DNAAF5, ZNF765, AP4B1, GORAB, CRNKL1, OTOG, FBXL18, KLHL3, KIAA1958, GOLGA1, SLC25A46, SLC25A42, CNOT7, LIN7B, VWA7, TMPRSS2, DAPK2, SSH1, FOXJ2, AASS, RASSF2, FUNDC2, ZNF69, NFYA, KRTAP5-10, EIF2B2, LEMD1, CDK3, PNPLA1, SH3GL3, FBXL6, SUSD1, GCGR, SLC25A26
Column: 41392_2023_1511_MOESM2_ESM.xlsx-E6b_Regulatory_unit_top_genes-Unnamed_884
Caption: to various clusters using well-established sets of marker genes (Fig. 3c and Supplementary Data **1**)  Supplementary Data 1

Genes (28): CDAN1, C12orf60, MTRR, MROH7, ZNF135, RHCE, ADAMTS5, PRDM8, RGS16, LRRIQ3, ZNF683, ADAMTS7, CATSPERH, ZNF709, RBM20, C6orf47, BCL9, KATNAL1, EPPK1, HIGD2B, SVOPL, YRDC, FXYD2, CNTNAP1, RADX, EZH1, CAPN6, PLEKHD1
Column: 41392_2023_1511_MOESM2_ESM.xlsx-E6b_Regulatory_unit_top_genes-Unnamed_885
Caption: to various clusters using well-established sets of marker genes (Fig. 3c and Supplementary Data **1**)  Supplementary Data 1

Genes (43): PPP1CB, NUDT19, POLR3F, IGFBP3, TIMM29, RMC1, ATF2, FAM86B1, BEND3, FLT3LG, ZNF135, CTNNB1, OSR2, B4GALT1, SYCE3, EAF1, KCNJ15, STIMATE, FLT1, TIMM22, ASNS, DENND10, ZNF324, ANKMY2, DCUN1D2, SLC22A5, NECTIN3, AKAP5, CXCL10, GBP4, FAM124B, ANKRD40, SPTSSB, AHDC1, PROCR, ASB7, ADM, COL9A2, FAM111B, MMP10, KIAA1958, CRISP3, CIRSR
Column: 41392_2023_1511_MOESM2_ESM.xlsx-E6b_Regulatory_unit_top_genes-Unnamed_886
Caption: to various clusters using well-established sets of marker genes (Fig. 3c and Supplementary Data **1**)  Supplementary Data 1

Genes (33): PLD2, ENPP6, HDAC11, RAI2, ITGB3, APOM, LRP6, NRIP2, ABLIM2, EEF1G, SLC27A4, ATP1A4, ZNF92, ZBTB37, ZNF433, SUSD4, TNFSF15, REM2, TNFRSF17, GRIN1, MICU3, MATCAP1, INKA1, HASPIN, HMCN1, MAP3K3, EVC2, C2CD4D, KISS1, SMYD5, CRNN, CD5, ATP6V0A4
Column: 41392_2023_1511_MOESM2_ESM.xlsx-E6b_Regulatory_unit_top_genes-Unnamed_887
Caption: to various clusters using well-established sets of marker genes (Fig. 3c and Supplementary Data **1**)  Supplementary Data 1

Genes (42): HCAR3, BTG2, FAM170B, NFKBID, MAN2B2, STEAP1B, JUNB, TMEM156, OSM, CD79B, RASGEF1B, SLC2A3, MS4A1, OPRL1, BLNK, PLK3, HLA-DQB2, CD83, LIF, ZFP82, CD69, TMC8, MSMP, CGAS, ZBTB32, PARP15, CLSPN, PNOC, ZFP36, RGCC, DUSP2, HILPDA, EGR2, HPS5, CD22, KCNA3, SLC25A19, PSTPIP1, RCAN1, PXK, MMP19, P2RX7
Column: 41392_2023_1511_MOESM2_ESM.xlsx-E6b_Regulatory_unit_top_genes-Unnamed_888
Caption: to various clusters using well-established sets of marker genes (Fig. 3c and Supplementary Data **1**)  Supplementary Data 1

Paper: PMC10256976 (part 17 of 42)
